Paper: PMC10979625
Source: Rummagene, which extracts columns of genes from supplementary tables. Genes are given as human symbols even where the study used another organism, and not in the table's order.

Column: 13058_2024_1808_MOESM1_ESM.docx-0-Genes
Genes (6): CCND1, CD24, CD44, CDKN1A, FGFR1, RPLP0
